Paper: PMC8387416 (part 3 of 3)
Source: Rummagene, which extracts columns of genes from supplementary tables. Genes are given as human symbols even where the study used another organism, and not in the table's order.

Column: 41467_2021_25361_MOESM4_ESM.xlsx-Sheet1-Unnamed_204
Caption: by hierarchical clustering, using “SciPy” package in Python (Fig. 5b, c and Supplementary Data **1**)  Supplementary Data 1
Genes (5): ANKRD37, CARD11, KLK11, NEK2, SGTA

Column: 41467_2021_25361_MOESM4_ESM.xlsx-Sheet1-Unnamed_206
Caption: by hierarchical clustering, using “SciPy” package in Python (Fig. 5b, c and Supplementary Data **1**)  Supplementary Data 1
Genes (5): FCGBP, IGFBP7, MGAM2, R3HDM4, RPS27

Column: 41467_2021_25361_MOESM4_ESM.xlsx-Sheet1-Unnamed_208
Caption: by hierarchical clustering, using “SciPy” package in Python (Fig. 5b, c and Supplementary Data **1**)  Supplementary Data 1
Genes (5): EMG1, FUCA2, SET, UGT1A7, ZNG1B

Column: 41467_2021_25361_MOESM4_ESM.xlsx-Sheet1-Unnamed_210
Caption: by hierarchical clustering, using “SciPy” package in Python (Fig. 5b, c and Supplementary Data **1**)  Supplementary Data 1
Genes (5): AKR1B10, CDC25C, DDX56, H3C13, ZFAND1

Column: 41467_2021_25361_MOESM4_ESM.xlsx-Sheet1-Unnamed_211
Caption: by hierarchical clustering, using “SciPy” package in Python (Fig. 5b, c and Supplementary Data **1**)  Supplementary Data 1
Genes (5): IFNAR2, MRC2, RPS19, TP53I3, WSB2

Column: 41467_2021_25361_MOESM4_ESM.xlsx-Sheet1-Unnamed_212
Caption: by hierarchical clustering, using “SciPy” package in Python (Fig. 5b, c and Supplementary Data **1**)  Supplementary Data 1
Genes (5): FBXO31, GSDMB, H3C6, MYH11, PFKFB4

Column: 41467_2021_25361_MOESM4_ESM.xlsx-Sheet1-Unnamed_213
Caption: by hierarchical clustering, using “SciPy” package in Python (Fig. 5b, c and Supplementary Data **1**)  Supplementary Data 1
Genes (5): DRAM2, EEF1B2, HMGA1, TMEM115, YKT6

Column: 41467_2021_25361_MOESM4_ESM.xlsx-Sheet1-Unnamed_216
Caption: by hierarchical clustering, using “SciPy” package in Python (Fig. 5b, c and Supplementary Data **1**)  Supplementary Data 1
Genes (5): ALDH2, BRI3, CYP2B6, DBI, MBTPS2

Column: 41467_2021_25361_MOESM4_ESM.xlsx-Sheet1-Unnamed_217
Caption: by hierarchical clustering, using “SciPy” package in Python (Fig. 5b, c and Supplementary Data **1**)  Supplementary Data 1
Genes (5): ATAD3B, CFDP1, MIEF2, PCDHA13, TMEM151A

Column: 41467_2021_25361_MOESM4_ESM.xlsx-Sheet1-Unnamed_218
Caption: by hierarchical clustering, using “SciPy” package in Python (Fig. 5b, c and Supplementary Data **1**)  Supplementary Data 1
Genes (5): KRT6B, MYZAP, TMEM131L, VMA21, ZNG1F

Column: 41467_2021_25361_MOESM4_ESM.xlsx-Sheet1-Unnamed_219
Caption: by hierarchical clustering, using “SciPy” package in Python (Fig. 5b, c and Supplementary Data **1**)  Supplementary Data 1
Genes (5): C4BPB, CDH6, HMGA2, PIN1, RASGRP2

Column: 41467_2021_25361_MOESM4_ESM.xlsx-Sheet1-Unnamed_220
Caption: by hierarchical clustering, using “SciPy” package in Python (Fig. 5b, c and Supplementary Data **1**)  Supplementary Data 1
Genes (5): DBNDD1, FBP1, HMGN3, HSD17B7, PLPP6

Column: 41467_2021_25361_MOESM4_ESM.xlsx-Sheet1-Unnamed_221
Caption: by hierarchical clustering, using “SciPy” package in Python (Fig. 5b, c and Supplementary Data **1**)  Supplementary Data 1
Genes (5): CCL20, DUSP1, LSS, TPM1, WLS

Column: 41467_2021_25361_MOESM4_ESM.xlsx-Sheet1-Unnamed_222
Caption: by hierarchical clustering, using “SciPy” package in Python (Fig. 5b, c and Supplementary Data **1**)  Supplementary Data 1
Genes (5): ADAM28, GIGYF2, LRP1, RFX5, TXNDC12

Column: 41467_2021_25361_MOESM4_ESM.xlsx-Sheet1-Unnamed_224
Caption: by hierarchical clustering, using “SciPy” package in Python (Fig. 5b, c and Supplementary Data **1**)  Supplementary Data 1
Genes (5): BLOC1S1, FURIN, GPR37, H2BC15, MYADM

Column: 41467_2021_25361_MOESM4_ESM.xlsx-Sheet1-Unnamed_225
Caption: by hierarchical clustering, using “SciPy” package in Python (Fig. 5b, c and Supplementary Data **1**)  Supplementary Data 1
Genes (5): CSN3, DNLZ, IARS2, MYCBP, TMEM263

Column: 41467_2021_25361_MOESM4_ESM.xlsx-Sheet1-Unnamed_226
Caption: by hierarchical clustering, using “SciPy” package in Python (Fig. 5b, c and Supplementary Data **1**)  Supplementary Data 1
Genes (5): CXCL1, H4C2, LCORL, RASSF5, TMEM154

Column: 41467_2021_25361_MOESM4_ESM.xlsx-Sheet1-Unnamed_227
Caption: by hierarchical clustering, using “SciPy” package in Python (Fig. 5b, c and Supplementary Data **1**)  Supplementary Data 1
Genes (5): ALKBH5, GSK3A, PTPRB, RPL41, TKT

Column: 41467_2021_25361_MOESM4_ESM.xlsx-Sheet1-Unnamed_228
Caption: by hierarchical clustering, using “SciPy” package in Python (Fig. 5b, c and Supplementary Data **1**)  Supplementary Data 1
Genes (5): CASP7, ENPP5, FBLN1, MAOB, RPSA2

Column: 41467_2021_25361_MOESM4_ESM.xlsx-Sheet1-Unnamed_229
Caption: by hierarchical clustering, using “SciPy” package in Python (Fig. 5b, c and Supplementary Data **1**)  Supplementary Data 1
Genes (5): ARIH2, FERMT1, LCN2, MYBL2, PROCR

Column: 41467_2021_25361_MOESM4_ESM.xlsx-Sheet1-Unnamed_230
Caption: by hierarchical clustering, using “SciPy” package in Python (Fig. 5b, c and Supplementary Data **1**)  Supplementary Data 1
Genes (5): ATP2B4, H3C1, IPO4, KHDRBS3, MAGED1

Column: 41467_2021_25361_MOESM4_ESM.xlsx-Sheet1-Unnamed_231
Caption: by hierarchical clustering, using “SciPy” package in Python (Fig. 5b, c and Supplementary Data **1**)  Supplementary Data 1
Genes (5): ADAM19, COQ5, TCTN3, UTP18, ZNF430

Column: 41467_2021_25361_MOESM4_ESM.xlsx-Sheet1-Unnamed_232
Caption: by hierarchical clustering, using “SciPy” package in Python (Fig. 5b, c and Supplementary Data **1**)  Supplementary Data 1
Genes (5): FUT3, H4C11, HSD17B11, MMP1, POLR2E

Column: 41467_2021_25361_MOESM6_ESM.xlsx-Fig5-Figure_5a-g
Genes (659): AARS2, AASS, ABI3BP, ACAD10, ACE2, ACSM3, ACSS2, ACTA1, ACTL8, ADAM10, ADAM19, ADGRF1, ADI1, ADM2, ADRB2, ADSS1, AGT, AGTRAP, AKR1B10, AKR1B15, AKR1C1, AKR1C2, AKR1C3, AKR1C4, ALDH18A1, ALDH1A1, ALDH1A3, ALDH1L2, ALG10, ALG6, ALG8, ALKBH5, ANG, ANKRD1, ANKRD37, APOBEC3G, APOL1, APOL3, APOL6, AQP3, AQP5, AREG, ARHGDIB, ARIH2, ARMC5, ARSK, ASNS, ASS1, ATAD3B, ATAD3C, ATF2, ATP2B4, ATP6AP2, ATXN7L3B, AZI2, BATF2, BBC3, BCAM, BCL2L2, BCL3, BCL7C, BCOR, BCORL1, BET1L, BEX3, BLOC1S2, BNIP3, BPIFB1, BRMS1L, BST2, BTBD6, BTD, C3, C4BPB, C5, CA9, CARD11, CASP7, CAVIN3, CCR1, CD24, CD274, CD40, CD47, CD55, CDC25C, CDC42EP2, CDH6, CDK18, CDKN1C, CDR2L, CEACAM1, CEBPD, CEMIP, CERCAM, CGRRF1, CHAC1, CHCHD5, CHMP4A, CHST4, CHURC1, CIB2, CILP2, CLDN2, CLTB, CLU, CMPK2, CNIH4, CNP, COA4, COL1A1, CP, CPD, CPM, CSNK1G2, CST6, CTNNBIP1, CTSE, CTSH, CTSV, CTTNBP2NL, CTXN1, CXCL1, CXCL10, CXCL11, CXCL5, CYP1A1, CYP1B1, CYP24A1, CYP2C18, DAP, DBF4B, DBI, DBNDD1, DDIT3, DDX41, DDX60, DDX60L, DEFB1, DEGS2, DENND5A, DHDH, DHFR, DHFR2, DHX58, DNAAF3, DNAJB2, DNTTIP1, DPH2, DPH3, DPP3, DPP4, DRAM2, DSEL, DUS1L, DVL1, EGR1, EMP1, EMP2, ENPP5, ENSA, EPC2, EPHX1, EPSTI1, ERAP2, ERO1B, ERP44, ETV7, F2RL1, FAM13A, FAM168B, FAM171A2, FAM234B, FBLN1, FBP1, FBXL8, FBXO27, FBXO6, FCGBP, FERMT1, FGD3, FGF19, FJX1, FOS, FOSB, FRAS1, FSTL1, FTL, FUCA2, FURIN, FXYD1, GALNT10, GALNT12, GALNT4, GAS2L1, GBP1, GBP4, GBP7, GCNT3, GDA, GFAP, GFM2, GGH, GLIS2, GLRX, GMCL1, GMPR, GPATCH4, GPBP1L1, GPR155, GPRC5A, GRB7, GSDMB, GSE1, GTF3C6, GTPBP2, GUCY1A1, HACL1, HAVCR1, HBEGF, HDGFL2, HELZ2, HERC5, HES4, HIRA, HLA-B, HLA-DMB, HLA-DPA1, HLA-DPB1, HLA-DQA1, HLA-DQA2, HLA-DRA, HLA-DRB5, HLA-G, HLTF, HMGA1, HMGA2, HMGB3, HMGN1, HMGN3, HOMER1, HPS1, HPSE, HRAS, HSD17B11, HSPA1A, HSPA1B, HSPA1L, HSPA6, HSPG2, HSPH1, HYPK, IARS2, ICAM3, ID1, ID3, IDI1, IDO1, IER5L, IFI16, IFI35, IFI44, IFI44L, IFI6, IFIH1, IFIT1, IFIT1B, IFIT2, IFIT3, IFITM1, IFITM10, IFITM2, IFNAR2, IFNB1, IFNL1, IFNL2, IFNL3, IGF1R, IGFBP3, IGFBP7, IL1A, IL1RN, IL4R, INA, INTS8, IRAK1, IRF5, IRF7, ISG15, ISG20, ITGB4, ITIH2, ITM2A, JADE2, JAZF1, JUND, KANSL1, KDELR3, KDM4B, KHDRBS3, KHNYN, KIF20A, KLF2, KLF9, KRT10, KRT13, LAMA5, LAMB2, LAMP3, LAMTOR1, LANCL2, LAP3, LAPTM4A, LBR, LCN2, LCORL, LETM1, LETM2, LGALS9, LGALS9B, LGALS9C, LIPE, LMF1, LMO2, LRG1, LRP1, LRRC8B, LRRFIP2, LSS, LUC7L, LUC7L3, LY75, LY75-CD302, LYPD1, MAFF, MAGED1, MAN2A1, MANSC1, MAP2K6, MAPK6, MAPT, MARCKSL1, MBD3, MBTPS2, MCAM, MCRIP1, MDK, METRNL, METTL21A, MGAM2, MGLL, MMAB, MME, MMP1, MMUT, MOB3C, MON1A, MOXD1, MPND, MPZL2, MRC2, MT1X, MT2A, MTERF3, MTHFS, MUC1, MUC5AC, MUC5B, MX1, MX2, MYADM, MYCBP, MYH11, MYO5C, MYSM1, MYZAP, NAPA, NAPEPLD, NCBP2AS2, NCOA5, NDRG4, NECTIN2, NEK2, NFATC4, NFE2L3, NHP2, NID1, NLRC5, NNT, NOL4L, NPNT, NR1H4, NRGN, NRP2, NSDHL, NTAN1, NUAK1, NUCLEOLIN, NUDT4, OAS1, OAS2, OAS3, OASL, ODAM, OGFR, OPTN, OSGIN1, PACC1, PALMD, PAM16, PAQR8, PARP10, PARP12, PCGF5, PCSK9, PDAP1, PDCD5, PDGFRL, PDPR, PEA15, PEBP1, PEDS1, PEX10, PFDN2, PFKFB4, PHACTR2, PHACTR4, PIGN, PIK3IP1, PIK3R2, PIN1, PLA2G10, PLAAT4, PLAC8, PLAT, PLAU, PLBD1, PLEKHG3, PLEKHG6, PLEKHJ1, PML, PODXL, POFUT2, POLE4, POLR1G, POLR2F, POLR2J, POLR3H, PPARG, PPIA, PPIAL4A, PPM1K, PPM1L, PPP1R10, PPP1R14B, PPP1R1B, PRCP, PRELID1, PRKAR1B, PRKCA, PRKD2, PROCR, PRR11, PRR15, PRTG, PSMB8, PSMB9, PSPH, PTGES, PTMS, PTPRB, PTRH1, PTTG2, PXMP2, PYURF, R3HDM4, RAB3IP, RAMP1, RARRES1, RASGRP2, RBCK1, RBM12, RCAN1, REEP6, RFX5, RHBDD1, RIGI, RNASEH1, RNASEH2C, RNF122, RNF19B, RPL32, RPS6KA2, RPS6KA4, RPS6KB2, RSAD2, RSRC2, RTN4R, RTP4, S100A13, S100A16, SAMD8, SAMD9, SAMD9L, SAMHD1, SAP30L, SARNP, SAT1, SCNN1A, SDC4, SEC22A, SECTM1, SEMA3B, SERPINA4, SERPINA5, SERPINB2, SERPING1, SESN2, SETD7, SFTA2, SGSH, SH3BP5L, SHF, SLC15A3, SLC16A5, SLC16A7, SLC19A3, SLC1A3, SLC22A5, SLC25A39, SLC26A9, SLC30A1, SLC34A2, SLC38A2, SLC40A1, SLC49A4, SLC52A3, SLC60A1, SLC7A11, SMIM15, SMIM26, SMIM29, SP110, SP140, SREBF1, SRF, SRM, SRPX2, ST3GAL1, ST6GALNAC2, STAT1, STAT2, STING1, STRA6, STT3B, SULF2, SUMO3, SYTL3, TAP1, TBC1D10A, TCEA3, TCEAL3, TCEAL9, TCTN3, TFAP2C, TFEB, TFRC, TGFB2, THBS1, THEMIS2, TIMP3, TLR5, TM4SF4, TMA7, TMC5, TMEM131L, TMEM140, TMEM151A, TMEM154, TMEM161B, TMEM163, TMEM168, TMEM176A, TMEM176B, TMEM45A, TMPRSS2, TMSB10, TNFRSF11B, TOMM5, TP53I3, TPM1, TPM2, TRANK1, TREX1, TRIM14, TRIM15, TRIM22, TRIM31, TRIM7, TSKU, TSPAN7, TSPAN8, TTC13, TTYH1, TXNDC12, TXNIP, TYMP, TYW3, UBALD2, UBE2L6, UBTD2, UCP2, UGCG, UGGT1, UGGT2, UGT1A1, UGT1A10, UGT1A3, UGT1A4, UGT1A5, UGT1A6, UGT1A7, UGT1A8, UGT1A9, ULK3, UNC5A, UPK3B, UPP1, USP18, UTP18, VASN, VMA21, VSIG1, VSIR, VWA8, WDR77, WFDC2, WLS, WNT7B, WSB2, XPOT, YPEL3, ZBP1, ZC2HC1A, ZFAND1, ZFP36, ZNF146, ZNF226, ZNF33B, ZNF511, ZNF618, ZNF664, ZNFX1, ZNG1A, ZNG1B, ZNG1E, ZNG1F, ZSCAN18, ZSWIM4

Column: 41467_2021_25361_MOESM6_ESM.xlsx-Fig6-Figure_6a
Genes (327): AAR2, AASS, AATF, ABCC1, ACAD9, ACADM, ACE2, ACSL3, ADAM9, ADAMTS1, AGPS, AKAP8, AKAP8L, AKAP9, ALG11, ALG5, ALG8, ANO6, AP2A2, AP2M1, AP3B1, ARF6, ARL6IP6, ATE1, ATP13A3, ATP1B1, ATP6AP1, ATP6V1A, BAG5, BCKDK, BCS1L, BRD2, BRD4, BZW2, CCDC86, CDK5RAP2, CENPF, CEP112, CEP135, CEP250, CEP350, CEP68, CHMP2A, CHPF, CHPF2, CISD3, CIT, CLCC1, CLIP4, CNTRL, COL6A1, COLGALT1, COMT, COQ8B, CRTC3, CSDE1, CSNK2A2, CSNK2B, CUL2, CWC27, CYB5B, CYB5R3, DCAF7, DCAKD, DCTPP1, DDX10, DDX21, DNAJC11, DNAJC19, DNMT1, DPH5, DPY19L1, ECSIT, EDEM3, EIF4E2, EIF4H, ELOB, ELOC, EMC1, ERC1, ERGIC1, ERLEC1, ERMP1, ERO1B, ERP44, ETFA, EXOSC2, EXOSC3, EXOSC5, EXOSC8, F2RL1, FAM162A, FAM8A1, FAR2, FASTKD5, FBLN5, FBN1, FBN2, FBXL12, FKBP10, FKBP15, FKBP7, FOXRED2, FYCO1, G3BP1, G3BP2, GCC1, GCC2, GDF15, GFER, GGCX, GGH, GHITM, GIGYF2, GLA, GNB1, GNG5, GOLGA2, GOLGA3, GOLGA7, GOLGB1, GORASP1, GPAA1, GPX1, GRIPAP1, GRPEL1, GTF2F2, HDAC2, HEATR3, HECTD1, HMOX1, HOOK1, HS2ST1, HS6ST2, HSBP1, HYOU1, IDE, IL17RA, IMPDH2, INHBE, INTS4, ITGB1, JAKMIP1, LARP1, LARP4B, LARP7, LMAN2, LOX, MAP7D1, MARK1, MARK2, MARK3, MAT2B, MDN1, MEPCE, MFGE8, MIB1, MIPOL1, MOGS, MOV10, MPHOSPH10, MRPS2, MRPS25, MRPS27, MRPS5, MTCH1, MYCBP2, NARS2, NAT14, NDFIP2, NDUFAF1, NDUFAF2, NDUFB9, NEK9, NEU1, NGDN, NGLY1, NHERF1, NIN, NINL, NLRX1, NOL10, NPC2, NPTX1, NSD2, NUP210, NUP214, NUP54, NUP58, NUP62, NUP88, NUP98, NUTF2, OS9, PABPC1, PABPC4, PCNT, PCSK6, PDE4DIP, PDZD11, PIGO, PIGS, PITRM1, PKP2, PLAT, PLD3, PLEKHA5, PLEKHF2, PLOD2, PMPCA, PMPCB, POFUT1, POLA1, POLA2, POR, PPIL3, PPT1, PRIM1, PRIM2, PRKACA, PRKAR2A, PRKAR2B, PRRC2B, PSMD8, PTBP2, PTGES2, PUSL1, PVR, QSOX2, RAB10, RAB14, RAB18, RAB1A, RAB2A, RAB5C, RAB7A, RAB8A, RAE1, RALA, RAP1GDS1, RBM28, RBM41, RBX1, RDX, REEP5, REEP6, RETREG3, RHOA, RIPK1, RNF41, RPL36, RRP9, RTN4, SAAL1, SBNO1, SCAP, SCARB1, SCCPDH, SDF2, SELENOS, SEPSECS, SIGMAR1, SIL1, SIRT5, SLC25A21, SLC27A2, SLC30A6, SLC30A7, SLC30A9, SLC44A2, SLU7, SMOC1, SNIP1, SPART, SRP19, SRP54, SRP72, STC2, STOM, STOML2, SUN2, TAPT1, TARS2, TBCA, TBK1, TBKBP1, TCF12, THTPA, TIMM10, TIMM10B, TIMM29, TIMM8B, TIMM9, TLE1, TLE3, TM2D3, TMED5, TMEM39B, TMEM97, TMPRSS2, TOMM70, TOR1A, TOR1AIP1, TRIM59, TRMT1, TSLIG3A, TUBGCP2, TUBGCP3, TYSND1, UBAP2, UBAP2L, UBXN8, UGGT2, UPF1, USP13, USP54, VPS11, VPS39, WASHC4, WFS1, YIF1A, ZC3H18, ZC3H7A, ZDHHC5, ZNF318, ZNF503, ZYG11B

Column: 41467_2021_25361_MOESM6_ESM.xlsx-Fig6-Figure_6b
Genes (124): ACE2, ACTR2, ACTR3, AFF2, AP1G2, ARPC4, ATP6AP1, ATP6AP2, ATP6V0B, ATP6V0C, ATP6V0D1, ATP6V1B2, ATP6V1C1, ATP6V1G1, ATP6V1H, ATPAF1, BCHE, BST2, CCDC22, CCDC74A, CCDC93, CCL2, CCL20, CCL8, CD1D, CHST10, COL11A1, COMMD10, COMMD2, COMMD3, COMMD3-BMI1, COMMD4, CSF2, CSF3, CTSL, CXCL1, CXCL14, CXCL16, CXCL2, CXCL3, CXCL5, CXCL6, CXCL8, CXCL9, CYB5R4, ETV1, FUNDC2, GEMIN2, GNGT1, GRID1, HAL, HDAC9, IFITM1, IFNA1, IFNA10, IFNA13, IFNA14, IFNA16, IFNA17, IFNA2, IFNA21, IFNA4, IFNA5, IFNA6, IFNA7, IFNA8, IFNB1, IFNE, IFNK, IFNL1, IFNL2, IFNL3, IFNW1, IL17D, IL1A, IL1B, IL32, IL36G, IL6, INHBA, IRF7, IRF9, KIAA0319, LIF, LLPH, LRFN5, LTB, MBD6, MX1, MYRIP, NUFIP1, OAS1, OAS2, OAS3, ORAI2, PCDH17, PGBD4, PIK3R4, PODN, PPP1CB, RAB7A, RASA3, REV1, RNF4, SAMD15, SEMA6A, SIAH1, SLC38A8, SNX27, SOSTDC1, SPEN, SRSF1, STX7, TNF, TNFSF14, TNIP3, USP33, UVRAG, VMA12, VPS26A, VPS29, VPS35, XAF1, ZNF639

Column: 41467_2021_25361_MOESM6_ESM.xlsx-Fig6-Figure_6c
Genes (71): ACE2, ACTR2, ACTR3, AFF2, AP1G2, ARPC4, ATP6AP1, ATP6AP2, ATP6V0B, ATP6V0C, ATP6V0D1, ATP6V1B2, ATP6V1C1, ATP6V1G1, ATP6V1H, ATPAF1, BCHE, CCDC22, CCDC74A, CCDC93, CD1D, CHST10, COL11A1, COMMD10, COMMD2, COMMD3, COMMD3-BMI1, COMMD4, CTSL, CYB5R4, ETV1, FUNDC2, GEMIN2, GNGT1, GRID1, HAL, HDAC9, IL17D, KIAA0319, LLPH, LRFN5, MBD6, MYRIP, NUFIP1, ORAI2, PCDH17, PGBD4, PIK3R4, PODN, PPP1CB, RAB7A, RASA3, REV1, RNF4, SAMD15, SEMA6A, SIAH1, SLC38A8, SNX27, SOSTDC1, SPEN, SRSF1, STX7, TNIP3, USP33, UVRAG, VMA12, VPS26A, VPS29, VPS35, ZNF639

Column: 41467_2021_25361_MOESM6_ESM.xlsx-Fig6-Figure_6i
Genes (7): EIF1, EIF1AX, EIF1AY, EIF2A, EIF2D, EIF5, EIF5B

Column: 41467_2021_25361_MOESM6_ESM.xlsx-SFig10-Supplementary_Figure_10a-d
Genes (528): ABI3BP, ACTA2, ACTBL2, ACTL8, ACYP2, ADAM19, ADAM28, ADAM32, ADAMTS17, ADGRB2, ADI1, ADRA1B, ADSL, ADSS1, AKR1B10, AKR1B15, AKR1C1, AKR1C2, ALDH1A1, ALDH1A3, ALDH1L1, AMIGO2, ANKRD1, ANKRD33B, ANKRD37, AP1G2, APOL2, APOL3, APOL4, AQP3, AQP4, AREG, ARHGAP23, ARHGEF25, ARMC10, ARRDC4, ARSL, ASS1, ATF5, ATP2B4, ATP5F1D, ATP5MC2, ATP5MF, ATP5MK, AVEN, BAAT, BATF2, BBOF1, BCAM, BCAS1, BCL2L14, BCL3, BCOR, BCORL1, BPIFB1, BRI3, BST2, C2CD4A, C2CD4B, CABYR, CACNG4, CAP2, CAPN6, CAPN8, CARD16, CATSPERB, CAVIN3, CCDC110, CCDC134, CCDC7, CCL2, CCL20, CCL5, CCR1, CD274, CD69, CDC42EP4, CDH6, CDKN1A, CDKN3, CEACAM1, CEACAM16, CEMIP, CFH, CFHR1, CH25H, CLDN16, CLEC7A, CLN6, CLTRN, CMPK2, COMMD6, COX7A2, CPM, CRPPA, CRYM, CSF1, CTSA, CXCL1, CXCL10, CXCL11, CXCR4, CXXC5, CYBRD1, CYP1B1, CYP2B6, DBP, DDX56, DDX60, DDX60L, DHCR7, DHX58, DNAJB9, DNLZ, EDN2, EEF1B2, EEFSEC, EGR1, EIF4EBP3, EMC10, EMC6, EMC7, EMG1, EPHA7, EPSTI1, ERP27, ETV7, FABP5, FADS2, FAM110C, FAM131B, FAM13B, FAM171B, FAM185A, FANCL, FASN, FBLN1, FBXL13, FERMT1, FGD3, FLRT3, FOS, FOSB, FOSL1, FSCN1, FSTL1, FTL, FUS, FZD8, GAR1, GBP1, GBP4, GCNT4, GDPD5, GLRX2, GMCL1, GNAZ, GOLT1A, GRB7, GSDMB, GSE1, H1-1, H2AC11, H2AC12, H2AC13, H2AC14, H2AC15, H2AC17, H2AC20, H2AC21, H2AC8, H2BC11, H2BC13, H2BC14, H2BC15, H2BC17, H2BC26, H2BC3, H2BC9, H3-5, H3C1, H3C10, H3C11, H3C12, H3C13, H3C2, H3C4, H3C6, H3C7, H3C8, H4C1, H4C11, H4C12, H4C16, H4C2, H4C3, H4C4, H4C5, H4C8, H4C9, HCFC1R1, HELZ2, HERC5, HERC6, HLA-B, HLA-DOA, HLF, HMGA2, HMGCS1, HSD17B2, HSD17B7, HSPA6, HSPA8, ICAM4, ID1, ID3, IDO1, IER5L, IFI16, IFI27, IFI35, IFI44, IFI44L, IFI6, IFIH1, IFIT1, IFIT2, IFIT3, IFITM1, IFITM2, IFNB1, IFNL1, IFNL2, IFNL3, IGF2BP2, IGFBP7, IHH, IL1A, INSIG1, IQCH, IRF7, ISG15, ISG20, ITGA1, ITIH2, JAK2, KBTBD8, KIF5C, KLF9, KLK11, KREMEN1, KRT13, KRT6B, LAMA3, LAMP3, LANCL2, LAP3, LGALS9, LIFR, LMAN2L, LMO2, LRRC37A, LRRC37A2, LRRC37A3, LSS, LYPD3, MAOA, MCAM, MCRIP1, MCTP1, MEMO1, MIA, MIDN, MMP1, MOK, MOV10, MRPL12, MRPS6, MSMO1, MSRA, MT2A, MTHFS, MUC13, MUC5B, MVK, MX1, MX2, MYD88, MYLK, MYZAP, NANOS1, NCCRP1, NCOA5, NDP, NDRG4, NDUFA7, NDUFAF8, NDUFB1, NDUFB2, NFKBIA, NKX6-1, NLRC5, NME1, NMI, NMT2, NOL4L, NPC1L1, NR1H4, NT5C3A, NUDCD2, OAS1, OAS2, OAS3, OASL, ORC4, OSBPL10, PABIR3, PARP10, PARP12, PARP14, PARP9, PCDHA1, PCDHA10, PCDHA11, PCDHA12, PCDHA13, PCDHA2, PCDHA3, PCDHA5, PCDHA6, PCDHA7, PCDHA8, PCGF2, PCSK9, PDGFRL, PDSS1, PER1, PET100, PFKFB4, PHF7, PIM1, PIN1, PKIB, PLA1A, PLAAT2, PLAC8, PLEKHH3, PLXND1, PNPT1, POLE4, POLR1G, POLR2F, POLR2I, POMP, POU2AF3, PPM1K, PPP1R1B, PRH1, PRH1-TAS2R14, PRKAR1B, PRKCD, PRR15, PRSS1, PRSS2, PSG4, PSMB9, PTGES, PTMS, PTX3, QTRT1, RANBP17, RARRES1, RASGEF1B, RASGRP3, RASL11A, RASSF5, RCAN1, RCL1, RDM1, REEP2, RIGI, RNASEH2C, RNF122, RNF19B, RPL17, RPL22L1, RPL23, RPL26, RPL27, RPL30, RPL34, RPL35A, RPL36, RPL41, RPLP0, RPLP1, RPLP2, RPS13, RPS15A, RPS16, RPS19, RPS21, RPS26, RPS27, RPS27A, RPS29, RPSA, RPSA2, RSAD2, RTN4RL2, RTP4, S100A2, SAMD9, SAMD9L, SAMHD1, SCARA3, SCD, SCNN1A, SERPINA4, SERPINB2, SERPINB8, SF3B4, SFMBT2, SH3BP2, SLC15A3, SLC16A14, SLC1A3, SLC22A4, SLC25A28, SLC25A3, SLC26A2, SLC28A3, SLC29A4, SLC2A1, SLC39A10, SLIRP, SMARCD3, SMDT1, SNCA, SNRPF, SOCS1, SOCS3, SP110, SP140L, SPIRE2, SPRED3, SPSB2, ST20-MTHFS, ST6GALNAC2, STARD4, STAT1, STAT2, SULF2, SYT7, TAF15, TAP1, TCEA2, TCEA3, TENT5A, TFAP2C, TFF1, TFRC, THBS1, THEMIS2, TIGD7, TIMP3, TLE2, TLR3, TMA7, TMCC3, TMEM140, TMEM154, TMEM156, TMEM176A, TMEM62, TMPRSS2, TMPRSS3, TNFAIP2, TNFAIP3, TNFAIP6, TNFRSF11B, TNFSF13B, TNFSF15, TNNC1, TOX3, TP53I11, TP53I3, TRANK1, TREX1, TRIM15, TRIM21, TRIM22, TRIR, TRMO, TSPAN7, TSTD1, TTYH1, TUBB4A, TXNIP, TXNL4A, TYMP, UBA52, UBA7, UBE2L6, UBL5, UFD1, UGT1A1, UGT1A6, UNC5A, USP18, UTP25, UXT, VAMP5, VIM, VSIG1, VSIR, WIPF3, WNT7B, YPEL4, ZBP1, ZC3HAV1, ZNF285, ZNF430, ZNF488, ZNF511, ZNF792, ZNF816-ZNF321P, ZNFX1

Column: 41467_2021_25361_MOESM6_ESM.xlsx-SFig10-Unnamed_21
Genes (842): ABHD11, ABI3BP, ABT1, ABTB1, ACADS, ACAT2, ACE2, ACOT4, ACSL1, ACSM3, ACTA1, ACTBL2, ADAM19, ADAP1, ADGRF1, ADI1, ADM, AFG2B, AGPAT2, AHCYL1, AIG1, AKAP12, AKR1B1, AKR1B10, AKR1B15, AKR1C1, AKR1C2, ALDH1A3, ALDH1L1, ALDH2, AMD1, AMIGO2, AMOTL2, ANAPC15, ANKMY2, ANKRD1, ANP32E, APOBEC3C, APOBEC3D, APOL3, APOL6, AQP3, AREG, ARHGAP45, ARHGDIB, ARID5B, ARL6IP4, ARMC9, ARRDC3, ASNS, ASS1, ASTE1, ATAD3B, ATF2, ATP1B3, ATP2B4, ATP5MC1, ATXN10, B3GALT5, B3GNT7, BAAT, BATF2, BCAM, BCAS1, BCL3, BCL6, BCL7B, BCL7C, BET1L, BHLHA15, BLCAP, BLOC1S1, BNIP3, BORA, BORCS7, BPIFB1, BST2, BTAF1, BTBD1, BTN3A3, C1QBP, C1R, C2CD4B, C3, C5, CAPN5, CAPZB, CASD1, CAVIN3, CBX5, CC2D1B, CCL20, CCN1, CCR1, CD24, CD274, CD47, CD68, CD74, CDC25A, CDC37L1, CDC42EP2, CDC45, CDH6, CDKN1A, CEACAM1, CEMIP, CFDP1, CHCHD10, CHIC2, CHMP3, CHST4, CHURC1, CILP2, CIMAP1B, CISD2, CITED4, CKLF-CMTM1, CLDN1, CLDN10, CLDN4, CLK1, CLN3, CLTA, CLTB, CLTRN, CLU, CMPK2, CNEP1R1, CNOT9, CNP, COA6, COL1A1, COL7A1, COMTD1, COPRS, COQ10B, COQ5, COX17, COX20, CP, CPSF6, CPT2, CRABP2, CREBBP, CRIPT, CSN3, CSNK1G2, CSTB, CTSE, CTSH, CTXN1, CXCL1, CXCL10, CXCL16, CXCL5, CYP1B1, CYP24A1, CYP2B6, D2HGDH, DALRD3, DAP, DAZAP2, DBI, DBP, DCBLD2, DCTN6, DDIT4, DDX39A, DDX5, DDX56, DDX60, DDX60L, DEFB1, DEK, DENND1B, DGAT1, DHCR24, DHDH, DHX58, DKK1, DKK3, DMAC2, DMBT1, DMRTA1, DNA2, DNAAF3, DNAJB9, DNASE1L1, DNTTIP2, DPH7, DSC2, DTX2, DUSP1, DUSP5, DYNC1LI2, DYNLL1, DYNLRB1, DYRK4, EBNA1BP2, EBPL, ECHS1, ECI2, EEF1B2, EFNA1, EFNA5, EGR1, EHHADH, EI24, EIF3A, EIF3F, EIF3J, EIF5A, EML2, EMP1, EMP2, ENOX2, ENSA, ENTPD2, EPN2, EPS8L1, EPSTI1, ERCC6, ESF1, ETV7, EXOSC8, FAM110C, FAM111B, FAM234A, FANCM, FASN, FBLN1, FBP1, FBXL20, FBXO2, FBXO31, FBXO6, FCGBP, FDCSP, FERMT1, FGD3, FJX1, FMR1, FOS, FOSL1, FOXC2, FST, FTL, FUCA1, FURIN, FUT3, FXN, FXYD1, GALK1, GALNT1, GALNT10, GBP1, GBP2, GBP4, GCNT3, GCOM1, GGCT, GIGYF2, GLIS3, GLOD4, GMCL1, GMIP, GNE, GPALPP1, GPR37, GPRC5A, GPT2, GRB10, GRB7, GSDMB, GSK3A, GSTM3, GTF3C4, GTF3C6, GTPBP1, H2AX, H3C12, H3C4, H4C11, H4C12, H4C3, HEATR3, HERC5, HERC6, HEXA, HINT1, HIRA, HLA-DMA, HLA-DPA1, HLA-DPB1, HLA-DQA2, HLA-DRA, HLA-DRB5, HLA-F, HMGA1, HMGA2, HMGN1, HMGN3, HNF4G, HNRNPH3, HOXB4, HSBP1L1, HSD17B2, HSD17B7, HSD17B8, HSPB1, HSPE1, HSPH1, ICAM1, ICAM5, ID1, ID3, IDI1, IDO1, IER2, IER3IP1, IER5L, IFFO2, IFI16, IFI35, IFI44, IFI44L, IFI6, IFIH1, IFIT1, IFIT2, IFIT3, IFITM1, IFITM10, IFNB1, IFNGR1, IFNL1, IFRD1, IFT43, IGFBP3, IGFBP7, IL1A, ING4, ING5, IPO4, IQCK, IRAK1, IRF2, IRF5, IRF7, ISG15, ISG20, ITGA2, ITGB4, ITIH2, ITM2A, KBTBD8, KCTD3, KDELR1, KDELR3, KHDRBS3, KIF1C, KLF2, KLHL22, KLK11, KPNA4, KREMEN2, KRT10, KRT13, KRT15, KRTCAP3, LACTB2, LAMA3, LAMP3, LAMTOR1, LAP3, LAPTM4A, LBH, LCN2, LETM2, LGALS9, LGALS9B, LGALS9C, LIPG, LITAF, LRG1, LRP1, LRP8, LRRFIP2, LSM1, LSM3, LSM8, LTBP4, LUC7L, LUC7L3, MACROD2, MAFF, MAGED1, MANBAL, MAOB, MAP1LC3B, MAP1LC3B2, MAP2K6, MAP4K4, MAPK8IP3, MAPT, MASTL, MAT2A, MAX, MCRIP1, MCTP1, MEAK7, MED10, METTL1, METTL15, MFGE8, MFSD1, MGAM2, MGLL, MID1IP1, MIDN, MIEF2, MISP, MLKL, MMP1, MOB3C, MRC2, MRPL10, MRPL18, MRPL32, MRPL35, MRPL41, MRPS17, MRPS7, MSI2, MT1X, MT2A, MTSS1, MUC1, MUC5AC, MUC5B, MUC6, MX1, MX2, MYADM, MYBL2, MYCBP, MYH10, MYL12A, MYO18A, MYO5C, MYORG, MYZAP, NAA10, NAB2, NAGA, NAPA, NCOA5, NDRG2, NDUFA5, NDUFS6, NDUFS7, NECTIN2, NEDD8, NEDD8-MDP1, NEDD9, NELFCD, NFATC4, NHERF2, NHP2, NIBAN1, NLRC5, NMI, NNMT, NOL4L, NPAS2, NR1H4, NR3C1, NR4A1, NRGN, NSDHL, NT5C3A, NT5DC2, NUAK2, NUCLEOLIN, NUDT3, NUDT4, OAS1, OAS2, OAS3, OASL, ODAM, OGFR, OPHN1, OPTN, ORC6, OTUD6B, P3H3, PABPN1, PAICS, PALMD, PARL, PARP10, PARP12, PCGF5, PCNP, PCYOX1L, PDAP1, PDCD5, PDE3A, PDGFRL, PDK4, PDZK1IP1, PEA15, PEDS1, PEF1, PER1, PEX11A, PEX11B, PEX6, PFDN1, PFKFB3, PFKFB4, PHLDA2, PHYH, PIGR, PIK3AP1, PIM3, PITPNA, PLAAT4, PLAC8, PLAU, PLCD1, PLD3, PLEKHJ1, PLK2, PLPP1, PLPP6, PLSCR4, PMEPA1, PML, PMM1, PNN, POLR1G, POLR2E, POLR2F, POLR2J, POLR3G, POTEF, POU2AF3, PPARG, PPM1K, PPP1R10, PPP1R14B, PPP1R1B, PRAME, PRELID3B, PRKAR1B, PRMT1, PROCR, PRPF18, PRR15L, PRXL2A, PSAP, PSD3, PSMA3, PSMB9, PTGES, PTMA, PTMS, PYURF, QKI, R3HDM4, RAB11B, RAB11FIP1, RAB27B, RAB43, RALB, RARA, RARB, RARRES1, RASGRP2, RASSF5, RBM12, RBM25, RBM3, RBM34, RBM4B, RDH13, REEP2, REEP3, REEP6, RELA, RHOB, RHPN2, RIGI, RNASEH1, RNASEH2C, RND3, RNF103-CHMP3, RNF122, RNF126, RNF19A, RPL15, RPL17, RPL18, RPL32, RPL37, RPL9, RPLP1, RPP25, RPS12, RPS19, RPS27L, RPS6KA4, RSAD2, RSRC2, RTKN2, RTL10, RTP4, RWDD1, S100A13, S100A16, S100A2, SAA2, SAA2-SAA4, SALL2, SAMD9, SAMD9L, SAMHD1, SARNP, SAT1, SCD, SCIN, SCNN1A, SDC4, SEC11C, SEC61B, SECTM1, SEMA3B, SERPINA4, SERPINB2, SERPINB8, SERPINH1, SERTAD1, SERTAD2, SET, SFPQ, SFTA2, SGK2, SGTA, SHISA5, SIDT2, SKAP1, SLC16A5, SLC16A7, SLC1A3, SLC20A1, SLC25A20, SLC26A2, SLC30A1, SLC34A2, SLC37A3, SLC39A10, SLC40A1, SLC52A3, SLC60A1, SLC75A1, SLC7A11, SLPI, SMC5, SMIM7, SNAPC2, SNX10, SNX7, SOCS3, SP110, SPINK1, SPTSSA, SREBF1, SREK1IP1, SRGAP2, SRM, SRSF2, SS18, SS18L2, SSR1, SSR3, STAT1, STC2, STING1, STUB1, STX3, STX8, STYK1, SULF2, SULT2B1, SUMO3, SURF6, SVIP, SWI5, SZRD1, TACSTD2, TADA1, TAF7, TAF9B, TAP1, TAPBP, TBC1D10A, TBC1D4, TCEA1, TCEAL2, TCEAL4, TEX264, TFAP2C, TGFA, TGFB1I1, TGFB2, TGFBR3, THBS1, THEM6, THEMIS2, TIMM17B, TIMM8B, TIMP3, TKT, TLCD4-RWDD3, TLX3, TM4SF4, TMA7, TMC5, TMED8, TMEM115, TMEM139, TMEM14C, TMEM161A, TMEM176A, TMEM243, TMEM258, TMEM263, TMEM265, TMEM37, TMEM45A, TMEM45B, TMEM51, TMEM59, TMEM9, TMPRSS4, TMSB10, TMSB4X, TNFAIP2, TNFAIP6, TNFRSF21, TNFSF10, TOMM5, TPGS2, TPM1, TPM4, TPT1, TRANK1, TRAPPC1, TRIM14, TRIM15, TRIM22, TRIM8, TSC22D3, TSKU, TSLIG3C, TSPAN8, TTC3, TTC33, TTK, TTYH1, TUBB4A, TUSC1, TXNIP, U2AF2, UBA2, UBE2D2, UBE2G1, UBE2L6, UBE2W, UBTD2, UBTF, UCP2, UGT1A1, UGT1A10, UGT1A3, UGT1A4, UGT1A5, UGT1A6, UGT1A7, UGT1A8, UGT1A9, UMPS, UNC5A, UPK3B, UPP1, URB2, USP18, UTP20, VAPA, VASN, VCAN, VCF1, VGLL1, VILL, VMA21, VNN2, VPS25, VRK3, VSIR, WASHC3, WBP1L, WDR72, WFDC2, WNT7B, WSB2, XPOT, YAP1, YKT6, YLPM1, YPEL3, YWHAQ, ZC3H12A, ZCCHC2, ZDHHC18, ZDHHC2, ZFAND1, ZMIZ1, ZNF217, ZNF274, ZNF316, ZNF428, ZNF519, ZNF639, ZNF749, ZNFX1, ZNG1A, ZNG1B, ZSCAN2, ZSWIM9
